Paper: PMC11220261
Source: Rummagene, which extracts columns of genes from supplementary tables. Genes are given as human symbols even where the study used another organism, and not in the table's order.

Column: Data_Sheet_1.docx-0-Station_label_1
Genes (8): ACKR2 C2 C3 C4A C5 C6 DIO2 MAB21L3
